Paper: PMC11843884
Source: Rummagene, which extracts columns of genes from supplementary tables. Genes are given as human symbols even where the study used another organism, and not in the table's order.

Column: proteomes-13-00011.nxml-Table_2-Gene_Name
Genes (16): PBXIP1, PRKCD, KCTD12, ANXA2, TOP2A, GP1BB, ITPR1, STMN1, MSL1, SMC4, APOBR, AHNAK, PLEC, DUT, RCOR3, DBN1
